Paper: PMC9437574
Gene lists read by software from the paper's tables and supplementary files (Rummagene). Names were converted to human gene symbols, whatever the organism studied; row order is not kept.

Column: can-22-0671_supplemental_table_2_suppst2.xlsx-ENCODE_Fusion-TF
Caption: Click here for additional data file
Genes (17): ARAF DDX3X GPR173 HNRNPC HUWE1 IFT20 JMJD1C KLHL13 KMT5B MED13L OGT PPP4R2 PUDP RNF144A TAB3 ZC4H2 ZFX

Column: can-22-0671_supplemental_table_14_suppst14.xlsx-A375_CRISPRi_Differential-gene
Caption: Click here for additional data file
Genes (1946): AAMP AARS1 AASDHPPT ABAT ABCA5 ABCF1 ABHD14B ABHD17B ABHD17C ABHD2 ABHD3 ABLIM1 ABRACL ACBD5 ACBD7 ACER3 ACP3 ACSL1 ACSL5 ACSS2 ACTN2 ACTR10 ACTR6 ACVR1 ACVRL1 ACY1 ADAM12 ADAM17 ADAM23 ADAMTS1 ADAMTS12 ADAMTS6 ADAMTS9 ADAMTSL4 ADAMTSL5 ADAT1 ADCY7 ADM2 ADM5 ADPRS ADRA2A ADSL AHCY AHI1 AHRR AHSA1 AIF1L AIM2 AK9 AKAP5 AKIRIN1 AKR1C2 AKT2 ALCAM ALDH1A3 ALDH1L2 ALDH3B1 ALG14 ALG2 ALG5 ALK ALKBH2 ALKBH8 ALPK1 ALS2CL ALX1 AMER1 ANGPTL1 ANGPTL2 ANGPTL4 ANK3 ANKH ANKLE1 ANKRD10 ANKRD13B ANKRD33B ANKRD42 ANKS3 ANKS6 ANO1 ANO10 ANTXR2 ANXA5 ANXA9 AP1B1 AP1G2 AP1M2 AP1S2 APAF1 APEH APEX2 APLP2 APOBEC3D APOBEC3F APOD APOL6 APPBP2 AQP3 AR AREL1 ARF1 ARFGAP3 ARFGEF2 ARFIP2 ARG2 ARHGAP1 ARHGAP18 ARHGAP29 ARHGAP30 ARHGAP31 ARHGAP4 ARHGAP6 ARHGEF1 ARID3B ARID4B ARIH2 ARL14EPL ARL2BP ARL6IP4 ARL8B ARMCX3 ARMH4 ARPP21 ARSB ARSG ARSK ART3 ASAH1 ASAP1 ASAP2 ASB13 ASB2 ASIC1 ASS1 ATAT1 ATIC ATL3 ATOX1 ATP1A1 ATP1B1 ATP1B3 ATP2B1 ATP6AP1 ATP6AP2 ATP6V0A1 ATP6V0E1 ATP6V1G1 ATP6V1H ATP8A2 ATRN ATXN1 B2M B3GAT3 B3GNT5 B3GNT7 B4GALT1 BAALC BABAM1 BACE1 BACE2 BAIAP2L1 BAMBI BBS12 BCAS3 BCAT1 BCAT2 BCL10 BCL2A1 BCL2L1 BCL6 BCL7C BCL9L BEND4 BHLHE40 BHLHE41 BIRC2 BMERB1 BMP2 BMP4 BMP6 BMPR1A BMPR2 BRD9 BST1 BTBD2 BTG1 BTN2A1 C10orf90 C11orf58 C19orf44 C19orf53 C1QL4 C1QTNF1 C1orf21 C1orf226 C1orf35 C2orf68 C3 C3orf70 C6orf136 C6orf89 C9orf78 CA5B CACNA2D3 CACNG8 CAD CADM4 CALB1 CALCRL CALHM3 CALM1 CALR CALU CAMK2G CAMK2N1 CAMP CANX CAP2 CARD11 CARD19 CARS1 CASP7 CBFB CBLB CBR3 CBS CBX3 CCAR2 CCBE1 CCDC106 CCDC136 CCDC137 CCDC25 CCDC28B CCDC51 CCDC71 CCDC71L CCDC85B CCN1 CCND1 CD109 CD164 CD276 CD2BP2 CD44 CD47 CD55 CD58 CD59 CD63 CD68 CD74 CD82 CD9 CDC37 CDC40 CDC42BPA CDC42EP3 CDC42EP4 CDC42SE1 CDCA4 CDCA7L CDCP1 CDH11 CDH13 CDH18 CDH24 CDK19 CDK2AP1 CDK9 CDKL1 CDKN1A CDR2 CEMIP2 CENPH CENPI CEP164 CERT1 CES3 CETN2 CFL1 CHCHD10 CHCHD4 CHD4 CHERP CHIC2 CHRM1 CHRM3 CHRNB1 CHST2 CHSY1 CIAO1 CIB2 CIITA CILK1 CINP CITED1 CKB CLASRP CLCN2 CLCN5 CLDN1 CLDN12 CLDN4 CLEC2B CLK1 CLK4 CLMB CLMP CLNS1A CLVS2 CNEP1R1 CNIH3 CNKSR3 CNN2 CNPPD1 CNTNAP3 COA4 COA5 COASY COBL COG8 COL13A1 COL19A1 COL1A1 COL6A3 COPS8 COQ10A COQ10B CORO2A CORO2B COX10 COXFA4 CPEB2 CPEB4 CPM CPN1 CPSF4 CRACD CRACDL CRACR2A CREB3L2 CREB3L3 CRELD2 CRISPLD1 CRMP1 CRPPA CRYAB CRYBG3 CSGALNACT1 CSKMT CSNK2A1 CSNK2A3 CSRP2 CTHRC1 CTNNA1 CTNNB1 CTR9 CTSA CTSB CTSL CUBN CUL9 CUTC CXCL8 CXXC5 CYLD CYP1B1 CYP27A1 CYP27C1 CYP2J2 DAAM2 DALRD3 DAXX DAZAP2 DCPH1 DCSTAMP DDAH1 DDAH2 DDI2 DDIT3 DDX11 DDX18 DDX19A DDX21 DDX27 DDX47 DDX50 DENND5A DERA DGKI DHODH DHRS11 DHX8 DIAPH2 DIP2B DLG3 DMKN DMRT2 DMXL1 DNAAF2 DNAAF4 DNAJB11 DNAJB4 DNAJB9 DNAJC10 DNAJC3 DNHD1 DNM1 DNM3 DOP1A DOP1B DPCD DPH2 DPH7 DPM2 DPM3 DPY19L1 DPYSL3 DRG1 DROSHA DSCC1 DSTN DSTYK DUSP10 DUSP14 DUSP18 DUSP6 DUSP9 DYRK1A E2F4 EBF1 EBF3 EBI3 EBNA1BP2 EDEM1 EDNRB EEA1 EEF1B2 EEF1G EEF2 EEF2KMT EEIG1 EFCAB14 EFNB1 EFR3A EGLN1 EGR1 EGR2 EGR3 EIF2A EIF2AK3 EIF2B1 EIF2B5 EIF2S3 EIF2S3B EIF3C EIF3CL EIF3G EIF3H EIF3I EIF3K EIF3L ELAC2 ELAVL2 ELF1 ELK3 ELL3 ELMO3 ELOF1 EME1 EMG1 EML1 EML2 EML3 EML5 EMP3 ENDOD1 ENKD1 ENPP2 ENTR1 ENTREP1 ENTREP3 EOGT EPAS1 EPB41 EPB41L1 EPB41L5 EPG5 EPHA2 EPHA3 EPHA7 EPM2AIP1 EPN1 EPS8L2 ERCC2 ERP44 ESRRA ESYT2 ETNK1 ETV1 EXOC8 EXOSC2 EXOSC5 EXT2 EXTL1 EYA1 EYA3 F2RL1 FAABTP FABP6 FADS1 FAM131A FAM131C FAM13B FAM149B1 FAM180A FAM32A FAM3C FAM78B FANCE FARP2 FARSA FAT1 FAT3 FBRSL1 FBXL19 FBXL3 FBXO11 FBXO2 FBXO46 FBXO7 FBXW2 FDCSP FEM1C FGF1 FGF14 FGFBP1 FGFBP2 FGFR1 FHIP2A FHL2 FICD FKBP4 FLCN FLNB FLRT2 FLT1 FMN2 FMNL1 FMO4 FN1 FNDC3B FNIP1 FNIP2 FOS FOSB FOXD3 FOXF1 FOXR2 FREM1 FRMD6 FRMD8 FRYL FSD1 FST FSTL3 FTSJ3 FUBP3 FUT8 FUT9 FUZ FXYD5 FYN FZD1 FZD4 FZD6 FZD7 GABPB1 GALNS GALNT10 GALNT5 GALNT7 GAR1 GAREM2 GART GAS1 GATD3 GBA1 GBE1 GBF1 GBGT1 GCFC2 GCHFR GCN1 GCNT1 GCNT2 GDAP1 GDNF GEM GEMIN6 GFPT1 GGA1 GGA2 GGH GIT2 GJC2 GLCE GLDC GLI4 GLRX GLUD1 GM2A GMPR2 GNAI1 GNAQ GNE GNG12 GNG2 GNL1 GNPDA1 GNS GOLGA7B GOLPH3 GOLT1B GON7 GPATCH4 GPC6 GPNMB GPR137B GPR153 GPR162 GPRIN1 GPRIN3 GPS2 GPSM3 GPX8 GRB10 GREB1 GRIK2 GRK5 GRM8 GRSF1 GSK3B GSTA4 GTF2H3 GTF2IRD2 GTF2IRD2B GTPBP4 GULP1 H1-10 H1-3 H2AZ2 H2BC21 H3-3A H3-3B HAGHL HARS2 HAS2 HBE1 HBG2 HCFC1R1 HCN1 HDAC10 HDAC4 HDAC9 HDDC3 HDGF HEATR1 HECTD2 HERC3 HERPUD1 HES1 HES2 HES7 HEXB HEY1 HIPK1 HIPK3 HIVEP1 HLA-A HLA-B HLA-C HLA-DMA HLA-DMB HLA-DOA HLA-DPA1 HLA-DPB1 HLA-DQA1 HLA-DQA2 HLA-DQB1 HLA-DQB2 HLA-DRA HLA-DRB1 HLA-DRB5 HLA-E HMCN1 HMGA2 HMGCR HPCAL1 HPS1 HPS5 HS3ST3B1 HS6ST3 HSD17B11 HSD17B12 HSD17B3 HSP90B1 HSPA13 HSPA5 HSPB1 HSPBP1 HTR7 HTRA1 HTRA2 HYI ID1 ID2 ID3 IDH1 IDS IFI44 IFIT3 IFITM2 IFNAR1 IFNGR2 IFRD1 IFT20 IFT27 IFT80 IGF2BP3 IGFBP3 IGFBP5 IK IKZF2 IL13RA2 IL16 IL18 IL19 IL1RAPL1 IL33R IL6ST IMP4 IMPA2 IMPDH2 ING1 INKA2 INO80E INPP5A INSYN2B INTS1 IP6K2 IPO4 IQGAP1 IRAK4 IRF2BP1 IRF2BP2 IRGQ IRS1 IRX5 ISG20L2 ISY1 ISYNA1 ITFG1 ITGA1 ITGAV ITGAX ITGB1 ITGB2 ITGB4 ITIH6 ITM2B ITPA ITPRIPL1 JAK1 JAK2 JAM3 JKAMP JPH2 KANK1 KAT2B KAT8 KATNAL1 KBTBD2 KCNMA1 KCNN4 KCTD7 KDELR2 KDM2A KDM3A KDR KHDC4 KIAA0040 KIAA0513 KIAA1549L KIAA1671 KIAA1755 KIAA1958 KIDINS220 KIF13A KIF21B KIF26B KIF5A KIFAP3 KLHDC3 KLHDC4 KLHL21 KLHL28 KLHL9 KLRG1 KMT5B KNOP1 KNSTRN KRABD5 KRCC1 KRT8 KRT80 KRT81 L1CAM LAMA1 LAMA4 LAMA5 LAMP1 LAMP2 LAPTM4A LAPTM5 LARGE1 LARGE2 LARS1 LCN2 LDHA LEPROT LETM1 LGALS3 LGALS8 LGR4 LHFPL2 LHX1 LIF LIN28B LIPA LMTK1 LONP1 LONRF2 LOXL3 LPAR1 LPCAT1 LPCAT3 LPCAT4 LPL LPXN LRATD2 LRP12 LRRC57 LRRFIP1 LRRK2 LRSAM1 LTA4H LY6E LYAR LYL1 LYPLA2 LYRM7 LYSMD3 LYST LZTS3 M6PR MAB21L1 MACF1 MAF MAFG MAGEA1 MAGEA4 MAGEC2 MAGT1 MAK16 MAL2 MALT1 MAMDC2 MAN1C1 MAN2B2 MANF MANSC1 MAOA MAP1A MAP1LC3B MAP2K6 MAP3K21 MAP3K7 MAP4K2 MAPK1 MAPK12 MAPKAP1 MAPKAPK3 MAST4 MBOAT1 MCC MCL1 MCM10 MCM2 MCM3AP MCM7 MCOLN1 MDFI MDGA1 MDH2 MEA1 MED13 MEF2A MEGF10 MEGF9 MEIS1 MEN1 METRNL METTL17 METTL2A METTL2B METTL3 MEX3A MEX3B MEX3C MFAP1 MFAP3L MFSD1 MFSD12 MGAT3 MGP MGST3 MICOS13 MID1IP1 MIEF1 MIMS1 MISP MKNK2 MMGT1 MMP15 MMP16 MMP17 MMP2 MMP8 MNMIP1 MOB4 MOGS MORN1 MOSPD1 MPP2 MPST MPV17 MPZ MRAP2 MRGPRX4 MRI1 MRM2 MRPL10 MRPL15 MRPL24 MRPL28 MRPL33 MRPL36 MRPL51 MRPS21 MRPS23 MRPS25 MRPS26 MRPS27 MRPS30 MRPS34 MRPS6 MSANTD3 MSR1 MSX2 MT-ND6 MT2A MTA2 MTDH MTF1 MTG2 MTIF3 MTSS1 MTSS2 MTUS2 MUTYH MVB12A MXI1 MYBBP1A MYC MYG1 MYH3 MYL6B MYL9 MYO10 MYO18A MYO19 MYO1C MYO5A MYORG MYRF NAA10 NAB2 NADK2 NADSYN1 NARS1 NAV2 NAXE NBEAL2 NBPF10 NCAM1 NCAM2 NCK2 NCOA3 NDFIP1 NDRG1 NDUFB9 NDUFS2 NEBL NECAP2 NEDD4 NEDD8 NEK10 NEK7 NELFE NETO1 NETO2 NEU1 NEU3 NFATC2 NFATC2IP NFE2L2 NFIB NFKB2 NFKBIZ NFS1 NHERF1 NHP2 NHSL3 NINL NIP7 NLGN1 NLGN4X NLRP1 NLRP2 NME4 NMRAL1 NMRK1 NOC2L NOC3L NOD1 NOLC1 NOMO1 NOP16 NOS1AP NPC1 NPC2 NPHP3 NPTN NQO1 NR1D1 NR1H3 NR2F6 NR4A1 NR4A3 NR6A1 NRCAM NRGN NRP2 NSG1 NSUN6 NT5C NTHL1 NTM NTN1 NTRK2 NTRK3 NTSR1 NUAK2 NUB1 NUCB2 NUDT12 NUDT17 NUDT4 NUMB NUP160 NUP50 NYNRIN OAS1 OAS3 OAT OBSCN OCA2 OGFRL1 OLFML3 OPHN1 OPN3 OR51B4 OR51B5 ORC2 OSBPL6 OSBPL8 OSTF1 OSTM1 OTUD4 OXLD1 P2RX5 P3H1 P3H2 P4HA1 P4HA2 P4HB PA2G4 PABIR1 PABIR2 PAK1IP1 PALM2AKAP2 PALM3 PAPSS2 PAQR5 PAQR7 PATJ PAWR PBLD PBX1 PBX2 PBX3 PCDH1 PCDH15 PCDH7 PCDH9 PCDHB16 PCDHB2 PCDHB5 PCED1B PCK2 PCMT1 PCSK5 PCSK7 PDAP1 PDCD11 PDCD2 PDE10A PDE4B PDE4D PDE4DIP PDE6B PDE8B PDGFD PDGFRB PDIA3 PDIA4 PDIA5 PDIA6 PDP1 PDPR PDXDC1 PEBP1 PERP PEX6 PFDN5 PFDN6 PFKFB3 PFKFB4 PGAM2 PGAM5 PGM3 PHB2 PHC1 PHF19 PHF20L1 PHKA1 PHLDA1 PHLDB2 PIDD1 PIGW PIH1D1 PIK3AP1 PIK3C2B PIK3R1 PIK3R3 PIP4K2A PIP4P2 PITPNC1 PKD2 PKN1 PKN3 PKNOX1 PKP3 PLA2G4A PLAT PLAUR PLCE1 PLCL1 PLEKHG1 PLIN4 PLOD3 PLPP3 PLPP4 PLXDC2 PLXNA2 PLXNB3 PMEPA1 PMP22 PMPCA PODXL POLDIP2 POLG2 POLL POLR1B POLR1G POLR2D POLR2H POLR3D POLR3E POLR3G POMGNT1 PPARG PPDPF PPIC PPIE PPIL2 PPM1B PPM1G PPP1R15A PPP1R1B PPP1R26 PPP1R35 PPP2R2B PPP2R5A PPP4C PRAF2 PRDX4 PRDX5 PRICKLE2 PRKAG1 PRKAR1A PRKAR1B PRKAR2B PRKCSH PRKD1 PRKDC PRKX PRNP PROCR PROM1 PROX1 PRPF19 PRPF4 PRR3 PRRC1 PRRT2 PRRX1 PRSS12 PRSS23 PRTFDC1 PRUNE1 PSENEN PSMC3IP PSMC4 PSME1 PTCH1 PTGR2 PTGS2 PTHLH PTP4A1 PTPN3 PTPN9 PTPRB PTPRF PTPRR PTPRZ1 PUM3 PUS3 PWP2 PXDN PXYLP1 PYGO2 QDPR QNG1 RAB14 RAB18 RAB1A RAB20 RAB21 RAB26 RAB2A RAB36 RAB38 RAB4A RAB6A RAB9B RABAC1 RACK1 RALA RAP1GAP2 RAP1GDS1 RAP2A RAPGEF3 RAPGEF4 RAPGEFL1 RARB RARS1 RASD2 RBCK1 RBM18 RBM5 RBMS1 RBPMS RBSN RC3H1 RC3H2 RCBTB2 RCC1 RCN2 RDH11 REEP2 REEP3 RELCH RELL1 REM1 RER1 REST RETREG1 RFNG RGP1 RHOC RHOF RHOT2 RHOU RHOV RINL RINT1 RIOK1 RIPK4 RIPOR2 RIT1 RMND5B RNASEL RND3 RNF103 RNF11 RNF128 RNF13 RNF130 RNF135 RNF145 RNF146 RNF149 RNF152 RNF182 RNF41 RNF44 RNF6 RNFT1 RNPS1 ROMO1 ROPN1 RORB ROS1 RP2 RPAP1 RPF2 RPL10A RPL11 RPL12 RPL13 RPL13A RPL17 RPL18 RPL19 RPL22L1 RPL23 RPL24 RPL26 RPL27 RPL27A RPL28 RPL29 RPL3 RPL30 RPL32 RPL35 RPL36 RPL37A RPL38 RPL39 RPL41 RPL6 RPL7A RPL8 RPLP0 RPLP1 RPLP2 RPN1 RPN2 RPS11 RPS14 RPS16 RPS18 RPS2 RPS21 RPS23 RPS25 RPS27 RPS3 RPS5 RPS6 RPS6KC1 RPS7 RPSA RRAGC RRAS RRP12 RRP8 RRS1 RSRP1 RTN4 RUSC1 RUVBL1 RUVBL2 RXRG RYR2 S100A5 S100B S100P S1PR3 SAC3D1 SACK1H SACM1L SAGE1 SAMD10 SAMD13 SAMD4A SAMD5 SAMTOR SANBR SAP30 SAP30L SARAF SART1 SART3 SASH1 SASS6 SAT1 SBDS SCAF1 SCAMP3 SCARA5 SCARB2 SCIN SCN2A SCNN1A SCO1 SCRIB SCUBE3 SDC1 SDC2 SDCBP SEC11C SEC14L1 SEC23IP SEC24D SECISBP2L SECTM1 SEL1L SELENOO SEMA4G SEMA6B SERBP1 SERINC1 SERINC2 SERINC3 SERPINB8 SERPINE2 SERTAD1 SERTAD2 SERTM1 SETD6 SETD7 SF3A2 SF3A3 SF3B2 SFN SFR1 SFSWAP SFT2D2 SFXN2 SFXN5 SGCB SGCE SGK1 SGSM2 SH2B1 SH2B3 SH3BGRL2 SH3BGRL3 SH3BP1 SH3BP2 SH3BP5 SH3RF3 SHB SHE SHISA2 SHISAL1 SHROOM4 SHTN1 SIK3 SIPA1L2 SIPA1L3 SIRPA SIRPB1 SKIC2 SLC10A7 SLC12A2 SLC13A3 SLC16A6 SLC16A7 SLC17A9 SLC1A1 SLC1A4 SLC20A1 SLC23A2 SLC25A1 SLC25A22 SLC25A4 SLC25A45 SLC27A5 SLC2A3 SLC2A4RG SLC30A6 SLC33A1 SLC33A2 SLC35A5 SLC35B2 SLC35B3 SLC35G2 SLC35H1 SLC36A1 SLC37A2 SLC37A4 SLC38A7 SLC48A1 SLC4A7 SLC50A1 SLC5A3 SLC67A1 SLC6A17 SLC7A1 SLC7A8 SLC9D1 SLCO4C1 SLF1 SLIRP SLITRK5 SLK SMARCC1 SMN2 SMOC1 SMUG1 SNAI2 SNAP23 SNAPC4 SNCG SNED1 SNRNP200 SNRPA SNRPB SNRPB2 SNRPD2 SNTB1 SNU13 SNX10 SNX30 SNX4 SOAT1 SOBP SOCS5 SORBS1 SORCS1 SOWAHA SOX12 SOX13 SOX2 SOX6 SOX9 SPAG9 SPARC SPATA13 SPC24 SPECC1 SPHK1 SPIN3 SPN SPON2 SPRR2D SPRY2 SPRY4 SPSB2 SPTBN2 SQOR SQSTM1 SRI SRPRA SSH1 SSR1 SSR2 SSRP1 SSUH2 ST3GAL1 ST3GAL5 ST3GAL6 ST6GALNAC3 ST8SIA1 ST8SIA4 ST8SIA5 STARD3 STC1 STIM2 STK17A STOM STOML2 STRA6 STRIP1 STUB1 STX1A STX1B STX2 STX3 STX4 STX5 SUCO SULF1 SULT1A1 SULT1B1 SULT1C2 SUMF1 SUPT16H SURF1 SURF2 SURF4 SURF6 SUSD5 SVIL SWAP70 SYDE1 SYNJ2 SYNJ2BP SYTL2 TAC1 TAF15 TAF1A TAFA2 TAGLN3 TAMALIN TBC1D14 TBC1D19 TBC1D20 TBC1D4 TBC1D8 TBC1D9 TBL1X TBX18 TBX2 TBX3 TCAF2 TCEANC2 TCOF1 TCTN3 TDG TEC TEDC2 TENT5A TENT5B TERT TF TFF2 TGFB1 TGFBI TGFBR1 TGFBR2 TGFBR3 TGIF1 TGIF2 TGM2 TGOLN2 THBS2 THBS3 THEM4 THOC5 THOC6 TIA1 TIAM2 TIE1 TIMELESS TIMM8A TIMMDC1 TIMP1 TIMP2 TIMP3 TIPARP TLCD1 TM2D2 TM4SF1 TM7SF2 TMBIM1 TMBIM4 TMCC3 TMCO6 TMED9 TMEM117 TMEM131 TMEM138 TMEM154 TMEM158 TMEM181 TMEM184A TMEM186 TMEM216 TMEM223 TMEM255B TMEM263 TMEM39A TMEM42 TMEM45A TMEM50B TMEM63A TMEM64 TMEM87A TMEM87B TMPRSS11E TMPRSS15 TMT1A TMTC1 TMTC2 TMUB1 TNFAIP2 TNFAIP3 TNFRSF10A TNFRSF1B TNFRSF8 TNFSF18 TNIK TNNT1 TOMM22 TOMM6 TOP1MT TOP3A TOR1AIP1 TOR1AIP2 TOR4A TP53INP1 TP53RK TPBG TPMT TPP1 TPRKB TRABD TRABD2B TRAF7 TRAK2 TRAM1 TRAP1 TRAPPC14 TRAPPC4 TREM1 TREX1 TRIB1 TRIB2 TRIM14 TRIM2 TRIM33 TRIM38 TRIM51 TRIM56 TRIM62 TRIM65 TRIM66 TRIM9 TRIML2 TRIP10 TRIP6 TRMT10B TRMT112 TRMT13 TRMT2A TRMT6 TRPM2 TRPM3 TRPV4 TSC1 TSC2 TSPAN13 TSPAN15 TSPAN3 TSR1 TTC31 TTC39C TTI1 TTL TUBA1A TUBB2A TUBB4A TUBB6 TUFM TULP4 TUSC2 TUT1 TWIST1 TXK TXN2 TXNDC15 TXNL4B TYSND1 UAP1L1 UBA52 UBAC1 UBE2G2 UBE2J2 UBE2L6 UBE2M UBL3 UBL7 UBQLN2 UBTD1 UBXN1 UCHL5 UCK1 UCK2 UCN2 UFM1 UGDH ULK3 UNC13D UNC80 UNG UQCC1 UQCC4 UQCRH URB1 USP12 USP19 USP49 UST UTP14A VAMP3 VARS1 VAT1L VEGFC VGLL4 VLDLR VPS16 VPS72 VSTM2B WARS1 WASHC3 WDR27 WDR3 WDR44 WDR46 WDR47 WDR55 WDR70 WDR74 WLS WNT10B WNT3 WNT5A WNT9A WRAP73 WWC3 XBP1 XIAP XRCC3 XRCC5 XYLT1 YARS1 YKT6 YPEL5 ZBED3 ZBTB1 ZBTB12 ZBTB21 ZBTB33 ZBTB38 ZBTB48 ZBTB9 ZC3H12C ZCCHC14 ZDHHC4 ZFAND5 ZFP42 ZFP62 ZFPM2 ZMYM6 ZNF121 ZNF133 ZNF136 ZNF14 ZNF160 ZNF208 ZNF227 ZNF229 ZNF234 ZNF239 ZNF267 ZNF276 ZNF28 ZNF284 ZNF3 ZNF343 ZNF347 ZNF350 ZNF384 ZNF436 ZNF441 ZNF45 ZNF467 ZNF468 ZNF485 ZNF488 ZNF496 ZNF503 ZNF513 ZNF521 ZNF536 ZNF550 ZNF573 ZNF581 ZNF598 ZNF600 ZNF611 ZNF623 ZNF646 ZNF654 ZNF670 ZNF676 ZNF696 ZNF7 ZNF701 ZNF704 ZNF710 ZNF713 ZNF765 ZNF774 ZNF827 ZNF865 ZNF875 ZPR1 ZSWIM6

Column: can-22-0671_supplemental_table_4_suppst4.xlsx-Sheet1-Gene_Compound
Caption: Click here for additional data file
Genes (100): AASDHPPT ABHD17C AGPS ASF1A ATAD3C AUNIP BRAF C19orf73 C20orf173 C3orf80 CABP4 CCNT1 CDH13 CFAP119 CHMP4B CLMP CLVS1 COPE COX7B CT55 DPH3 DRAM1 ELP4 ELP5 ELP6 EMC1 EMC2 EMC6 EXO1 FHIP1A FOXR2 FZR1 HGS HNRNPDL HNRNPU HSPA14 INPPL1 ISL1 ITGB7 KIAA1328 KLF5 LCMT1 LMNB1 LRRC55 LSM2 LSMEM1 MAP2K1 MATR3 MAX MED12 MED24 MMGT1 MPND MYC MYLK2 MYO1G NAA10 NFYA NOAZFP NOP56 NPAS4 NR2C2AP PCP2 PDXP PINX1 POP1 PPAN PPP2R2A PPP2R5D PRG2 PTAR1 PYGM RAB6A RASGRP2 RBM12 RBM33 RHOD RNF150 SELP SF3B2 SF3B6 SNRNP200 SOX10 SRF SULT4A1 SYCP3 TAF6L TBX10 TLK2 TMPO TRA2B TRAPPC2L TRIB2 TUBE1 UBAP1 UBE3D USE1 VPS37C YKT6 ZCRB1

Column: can-22-0671_supplemental_table_13_suppst13.xlsx-DIPG4_CRISPRi_Differential-gene
Caption: Click here for additional data file
Genes (1108): ABCA6 ABCB8 ABCG2 ABLIM1 ACAD9 ACAN ACBD5 ACP3 ACSM3 ACTG2 ACTR6 ACVR2A ACVR2B ADAM12 ADAM19 ADAM33 ADAM9 ADAMTS14 ADAMTS15 ADAMTS19 ADAMTSL1 ADAT1 ADCYAP1R1 ADD1 ADD2 ADGRB1 ADGRB2 ADGRE2 AFF2 AFG2B AGPAT3 AGPAT4 AGTR1 AHNAK2 AHSA1 AIM2 AK5 AKR1C3 ALDOC ALK ANK3 ANKRD42 ANKS1B ANO10 ANPEP ANXA1 ANXA6 AP1AR AP5B1 APAF1 APBA1 APH1B APLP2 AQP1 ARHGAP24 ARHGAP28 ARHGAP29 ARHGAP33 ARHGEF3 ARHGEF40 ARIH2 ARK2N ARL5B ARL6 ARL6IP5 ARMCX2 ARMCX3 ARMCX6 ARMH4 ARRDC4 ASAH2B ASB6 ASF1A ASTN1 ATAD1 ATG101 ATL1 ATP23 ATP2B4 ATP6V0A1 ATXN1 AXIN2 B3GALT2 B3GNT5 BACH2 BEX1 BGN BHLHE40 BMP1 BMS1 BOC BRINP2 BRIX1 BRWD3 C19orf44 C19orf53 C1orf21 C1orf216 C1orf52 C9orf72 CA12 CABLES2 CACNA1C CACNA1G CALM3 CAMK2B CAMK2D CAMK2N1 CAPN1 CAPN2 CAPNS1 CASP7 CAT CAV1 CAVIN1 CCDC102B CCDC126 CCDC149 CCDC181 CCDC25 CCDC28A CCDC90B CCDC92 CCND1 CCNT1 CCZ1 CCZ1B CD109 CD248 CD2BP2 CD59 CD63 CD9 CD99L2 CDC37 CDC37L1 CDC40 CDC42BPA CDH11 CDH23 CDHR1 CDHR3 CDKN2A CDKN2C CEBPZ CENPI CENPW CEP162 CEP89 CERCAM CETN2 CGNL1 CHCHD4 CHD3 CHERP CHMP5 CHN1 CHRNB2 CHST1 CHST3 CHUK CIAO1 CIAPIN1 CIDEC CILK1 CLDN12 CLEC2B CLIC1 CLIP3 CLK3 CLPTM1L CLSTN1 CLU CNIH3 CNN3 CNOT10 COA4 COL12A1 COL13A1 COL18A1 COL1A1 COL22A1 COL4A5 COL5A1 COL5A2 COL5A3 COL8A1 COQ10A COQ8A CORO6 COTL1 COX10 CPM CPQ CPT2 CRABP1 CRABP2 CRACD CREG2 CRIPT CRISPLD2 CRMP1 CSPG4 CSTF2 CTDSP2 CTHRC1 CTNND1 CTSA CTSC CUBN CUEDC1 CWC22 CYB5B CYBRD1 CYP1B1 CYRIA CYRIB CYSLTR2 DAXX DCAF13 DCAF16 DCAF6 DCC DCTN2 DCUN1D5 DDIAS DDX18 DDX21 DDX27 DDX47 DDX49 DENND11 DFFA DGCR2 DGKE DHRS11 DHRS3 DIMT1 DIP2A DIPK1A DIS3 DKK3 DLG5 DNAAF2 DNAJB6 DNAJC6 DNTTIP2 DOK5 DPF3 DPH2 DPM1 DPM2 DPYSL2 DRAXIN DRD1 DSCC1 DUSP6 DYRK4 E2F4 E2F5 EAF1 EBNA1BP2 ECE2 ECM1 EEF1A2 EFNB1 EGFLAM EIF1AD EIF2B1 EIF2B2 EIF3C EIF3G EIF3I EIF3K EIF3M EIF6 ELFN1 ELOA ELOC ELOF1 ELP2 EMG1 EMP1 ENC1 ENDOD1 ENOX1 ENTPD6 ENTR1 EPHB2 EPHB3 EPHX4 EPOP EPS8 ERCC3 ERFE ERG28 ERO1B ESM1 ETF1 ETV5 EXOSC3 EXOSC4 EXOSC5 EYA1 FABP3 FAM111B FAM117B FAM167A FAM216A FAM219B FAM32A FAM43A FAM78A FARP1 FARSA FASTKD5 FAT3 FBLN1 FBLN5 FBXL2 FBXO28 FBXO38 FBXO45 FBXW11 FEM1A FEM1C FGFR1 FILIP1L FLCN FMN1 FMO4 FNDC4 FOXD2 FOXQ1 FOXR2 FRAS1 FRMD4A FRMD5 FTSJ3 FUBP3 FXYD6 GALNT15 GAP43 GAR1 GART GAS1 GASK1B GATA3 GCH1 GDAP2 GDF5 GDPD1 GEM GEMIN6 GFM1 GINS4 GJB2 GKAP1 GLI1 GLIPR2 GLT8D2 GNAS GNG2 GON7 GOSR2 GPC1 GPN2 GPR153 GRAMD1C GREM1 GRIA1 GRIN2A GRPEL2 GRPR GSN GSTM2 GTF2H3 GTPBP4 GULP1 GXYLT2 HARS1 HAUS6 HCCS HCFC1R1 HDAC6 HEATR1 HECTD2 HECTD3 HELZ2 HERC3 HGF HGSNAT HHIP HMGA2 HMGN3 HOMER2 HSPA4L HTRA1 HUNK IDH1 IDH3A IER3 IFFO1 IFI16 IFRD1 IFT20 IGDCC3 IGFBP2 IGFBP5 IGFBP6 IL17RD IL1A IL31RA IMP4 INA INKA2 INTS15 IPMK IPO4 IQGAP1 IRF2BP1 ISG20L2 ITGA11 ITGB3 ITGB8 JAKMIP2 JDP2 JUN KANK1 KANK2 KARS1 KBTBD8 KCNA1 KCNC3 KCNF1 KCNJ14 KCNJ2 KCNN2 KCNN4 KCNQ3 KDM7A KDSR KHDRBS3 KIAA0513 KIAA1958 KIF13B KIF26B KIRREL3 KIT KLHL28 KLHL41 KLRG1 LACTB2 LAMA2 LAMB1 LAMB2 LAMC1 LAMP1 LARP1B LARS1 LASP1 LBH LBP LCORL LCTL LIF LIFR LIMD1 LMNA LONP1 LPIN1 LRATD1 LRP1 LRRC17 LRRC47 LRRN4CL LRWD1 LSAMP LTBP3 LTK LTN1 LY6K LYAR LYPLA2 LYRM7 M6PR MAF MAGED2 MAGED4 MAGED4B MAK16 MALL MAN1A1 MAP1A MAP1B MAP1LC3C MAP2 MAP4 MAP9 MARCKS MATCAP2 MATN2 MCL1 MCM3AP MCUB MDGA1 MEIS1 MEIS2 MEOX2 MEST METTL2A METTL2B MFAP2 MFAP5 MGP MGST3 MICAL1 MID2 MIEF1 MIGA1 MILR1 MIMS1 MINDY2 MMP19 MOB2 MOCS3 MOK MPRIP MRC2 MRGPRF MRPL10 MRPL15 MRPL47 MRPS21 MRPS22 MRPS23 MRPS26 MTCL1 MTERF1 MTF1 MTX3 MVP MXD1 MYBBP1A MYBL1 MYC MYEF2 MYL6 MYLIP MYLK MYO5B MYOF NAA15 NAALAD2 NAALADL2 NAE1 NAV3 NCALD NECTIN1 NET1 NETO2 NEU3 NFASC NFKB2 NFS1 NFXL1 NGDN NGEF NHS NIFK NIP7 NIPAL1 NKIRAS1 NME7 NOC2L NOC3L NOL6 NOLC1 NOM1 NOP16 NOSIP NOVA1 NPL NPTX2 NPTXR NR2F1 NR2F2 NR4A1 NR4A3 NREP NRGN NRN1 NRP1 NSUN5 NSUN6 NTM NTN1 NTNG1 NTRK2 NTSR1 NUB1 NUDCD1 NUFIP1 NUP155 NUP160 OBSL1 OLFML2A OLFML3 OTUD1 OXR1 P4HB PAAF1 PACS2 PAK1 PAK1IP1 PAK3 PALLD PAPSS2 PAQR5 PARD6B PARG PAWR PBX1 PCDH18 PCDHB10 PCDHB11 PCDHB14 PCDHB16 PCDHB2 PCDHB5 PCDHGB1 PCDHGB6 PCDHGC3 PCDHGC5 PCOLCE PCOLCE2 PCYT2 PDCD11 PDCD2 PDE12 PDE4B PDE4D PDGFRA PDGFRB PDIA3 PDIA5 PEBP1 PEG10 PEX11B PEX6 PFDN6 PGAM5 PGM2 PHF23 PHKA1 PHLDB1 PHRF1 PI15 PI4K2B PI4KB PIBF1 PIGW PIH1D1 PIK3AP1 PIK3C3 PIK3R3 PIM2 PIP4P2 PKMYT1 PLD5 PLEKHG1 PLEKHG4 PLEKHG5 PLSCR1 PLXDC2 PLXNA3 PLXNA4 PLXNB3 PNPT1 POGLUT2 POLR1B POLR1D POLR2D POLR2H POLR3D POLR3E POMP POPDC1 PPARG PPDPF PPFIA2 PPID PPIF PPM1G PPP1R26 PRAG1 PRDM16 PRICKLE2 PRKAA2 PRKAB1 PRKAG1 PRKAR1B PRMT3 PRPF19 PRPF4 PRPH PRRX1 PRSS12 PRSS23 PRTG PRUNE1 PSAP PSD4 PSMA6 PSMC4 PSMD13 PTEN PTGS2 PTK2 PTN PTOV1 PTPN22 PTPN5 PTPN9 PTPRA PTPRN PTPRU PTPRZ1 PUM3 PUS3 PWP2 PXDN PXYLP1 PYGB RAB13 RAC3 RARS1 RASGRF2 RB1CC1 RBPMS RCAN2 RCAN3 RCBTB2 RECK RELB RER1 RFTN2 RGCC RGMA RGS16 RHOB RHOJ RHPN2 RINT1 RLIG1 RMDN2 RNF144A RNF149 RNF175 RNF182 RNF44 RNMT RORB RP2 RPF1 RPF2 RPL27 RPS21 RPS5 RPS6KA2 RRN3 RRP12 RRP8 RSAD2 RSL24D1 RSPO2 RSPO3 RTN2 RTN4RL1 RUMY4 RUVBL2 S100A10 S100A2 S100A6 SAMD5 SANBR SASH1 SASS6 SCAMP3 SCARA3 SCD5 SCFD2 SCN2A SCN3A SCO1 SCP2 SDAD1 SDC3 SDK1 SEC23IP SELENOW SEMA3A SEMA6A SERF2 SERPINB7 SERPINF1 SERPINI1 SESN3 SESTD1 SETBP1 SFRP2 SFXN5 SGCB SGCD SGCE SH2D4A SH3BGRL2 SH3BGRL3 SH3BP5 SH3PXD2B SHC2 SHISA2 SHQ1 SHROOM2 SINHCAF SKIDA1 SLAMF9 SLC14A1 SLC16A2 SLC16A7 SLC19A2 SLC19A3 SLC20A1 SLC20A2 SLC25A13 SLC25A15 SLC25A32 SLC25A37 SLC2A12 SLC2A4RG SLC30A6 SLC30A7 SLC35E1 SLC38A9 SLC43A1 SLC44A5 SLC45A4 SLC4A3 SLC66A3 SLC6A16 SLC7A2 SLC9A7 SLCO3A1 SLCO5A1 SLF1 SLIRP SMN1 SMN2 SMUG1 SNRPB2 SNU13 SNX21 SNX7 SOCS7 SOD3 SORBS2 SOWAHC SOX2 SOX6 SOX9 SPARC SPARCL1 SPATA6 SPEG SPICE1 SPRED2 SPRY2 SPTBN2 SREBF1 SRGAP2 SRPRA SRPX SRPX2 SRR SSBP1 SSPN SSR2 ST8SIA2 ST8SIA4 STAC3 STAMBPL1 STC2 STK4 STMN3 STOML2 STX2 SUMF1 SUN1 SUPT4H1 SURF1 SURF2 SURF6 SVIL SYNC SYNJ2BP SYT1 SYT6 SYTL5 TAB3 TACR1 TAF12 TAF13 TAF1A TANC1 TAP2 TATDN1 TBC1D19 TBC1D22A TBCB TBP TCEAL1 TCEAL9 TCEANC2 TCF19 TCF25 TCF7L1 TCOF1 TCTN2 TENM4 TENT2 TFAM TFB2M TFRC TGFB1I1 TGFB3 TGFBR2 THBS2 THOC5 THSD4 THSD7A THY1 TIAM2 TIMM10B TIMM8A TIMMDC1 TIMP2 TIPRL TK1 TLCD1 TM2D2 TMCC3 TMED8 TMEM115 TMEM119 TMEM132B TMEM138 TMEM161B TMEM186 TMEM192 TMEM209 TMEM223 TMEM237 TMEM244 TMEM33 TMEM38A TMEM94 TMSB15A TMSB4X TMTC4 TMX2 TNC TNIP2 TNS2 TNS3 TOMM20 TOMM22 TOMM70 TOP3A TOP6BL TOR1AIP2 TOR1B TP53I3 TPGS2 TPM2 TPRKB TRAK2 TRAM2 TRAPPC10 TRAPPC4 TRIB2 TRIM36 TRMT10C TRMT112 TRMT13 TRMT2A TRMT6 TRNP1 TROAP TRPV2 TSC2 TSG101 TSLIG1 TSNAX TSPAN11 TSPAN14 TSPAN3 TSPAN7 TSPO TSR1 TTC3 TTF1 TUBA1A TUBB2A TUFM TULP3 TUSC2 TUT1 TXLNG TXNDC12 TXNDC15 TXNL4B TYW2 UAP1L1 UBA2 UBALD1 UBE2G2 UBE2J2 UBE2M UBL5 UBL7 UBLCP1 UBTD1 UBXN1 UCHL5 UCK1 UCK2 UGCG UGT8 UQCC4 URB1 UROS USE1 USP19 USP44 UTP11 UTP14A UTP23 UTP3 UTRN VAT1L VCL VIPAS39 VIT VMA21 VPS29 WDR1 WDR3 WDR46 WDR55 WDR74 WLS WNT3 WNT7B WRAP73 WWTR1 XK XPNPEP2 XPNPEP3 YAE1 YKT6 YRDC ZBTB6 ZBTB7C ZBTB9 ZCCHC7 ZDHHC13 ZDHHC21 ZFYVE21 ZMYM3 ZNF121 ZNF134 ZNF227 ZNF229 ZNF234 ZNF235 ZNF26 ZNF284 ZNF343 ZNF404 ZNF45 ZNF485 ZNF529 ZNF544 ZNF550 ZNF551 ZNF598 ZNF608 ZNF622 ZNF696 ZNF697 ZNF780B ZNF790 ZNF800 ZNF850 ZNF93 ZPR1 ZSCAN25 ZSCAN30

Column: can-22-0671_supplemental_table_8_suppst8.xlsx-h9_cistrome_otherTFs_peaks-Factor
Caption: Click here for additional data file
Genes (69): AFF4 ARID1A ATF3 BACC1 BRCA1 BRD2 BRD3 BRD4 CCND2 CDK9 CHD4 DNMT3A DNMT3B E2F1 ELK4 EP300 EPC1 ESR1 ETS1 EZH1 GABPA GTF2B GTF2F1 GTF3C5 GUCY1B1 H2AZ1 HCFC1 HDAC3 INTS11 JMJD6 KAT2B KAT5 KDM5A KMT2D MAX MBTD1 MED1 MYC MYCN NELFA NFE2 NFYC NRF1 OGT OVOL2 PHF8 PMEL POLR2A RBP2 RBPJ RELA RNF2 RUNX1 SGF29 SPI1 SREBF2 SUMO2 SUPT5H SUZ12 TAF1 TAL1 TBP TRRAP USF1 USF2 WDR5 ZBTB17 ZNF143 ZNF76

Column: can-22-0671_supplemental_table_15_suppst15.xlsx-Combo_CRISPRi_Differential-gene
Caption: Click here for additional data file
Genes (436): ABCF1 ABHD2 ACAN ACBD5 ACP1 ACP3 ACTR6 AGPAT3 AIM2 ALDH3A2 ANK3 ANKLE2 ANKRD10 ANKS3 ANKS6 ANO10 ANXA5 AP2A2 AP3B1 APAF1 ARHGAP1 ARSB ATP6V0A1 BCAT2 BCDIN3D BMP2 BMP4 BMPR1A BRIX1 C19orf44 C19orf47 C19orf53 C9orf78 CALB1 CALR CAMTA1 CASP7 CBR3 CCDC90B CCND1 CCZ1B CD109 CD2BP2 CD59 CD63 CD9 CDC37 CDC42BPA CDK19 CDK5R1 CHCHD4 CHERP CHST1 CHUK CHURC1 CILK1 CLCN5 CLNS1A CNOT10 COA4 COA5 COG2 COPB2 CTHRC1 CTSA CUBN CXXC1 CYREN DAXX DAZAP2 DCAF6 DCTN2 DDX47 DFFA DIPK1A DLAT DNAJB6 DNAJC6 DNHD1 DPCD DPH2 DPM1 DPM2 DROSHA DSCC1 DUSP3 DUSP6 E2F4 EBF3 EBNA1BP2 EEF1B2 EIF1AD EIF2B1 EIF2B2 EIF3G EIF3I EIF3K ELMO3 ELOA ELOF1 EMG1 ENDOD1 ENTR1 ERI2 ETFBKMT ETV5 EXOSC5 FAABTP FAM131A FAM216A FAM32A FARS2 FARSA FBXL3 FBXW11 FBXW2 FLCN FLT1 FMO4 FOXR2 FRYL FTSJ3 FUBP3 GAR1 GATAD1 GBF1 GCFC2 GCN1 GEMIN6 GGA1 GIT2 GLUD1 GM2A GNG2 GOLM1 GPATCH4 GPS1 GTF2H3 GTPBP4 H1-4 H2AZ2 H3-3A HADHB HARS2 HEATR1 HERC3 HGSNAT IDH1 IDH3G IFT20 IGFBP2 IGFBP3 IL18 INTS1 IPO4 IRAK4 IRF2BP1 ISG20L2 ITM2B KDELR2 KLHL28 KLRG1 LAMA4 LAMC1 LAPTM4A LDHA LONP1 LRRC47 LYAR LYPLA2 M6PR MAN1C1 MAN2B2 MAPK1 MCUB METTL3 MGP MGST3 MICOS13 MIEF1 MKNK2 MRAP2 MRM2 MRPL10 MRPL24 MRPL28 MRPL33 MRPS14 MRPS21 MRPS22 MRPS23 MTF1 MTG1 MTX3 MVB12A MVP MYG1 MYO19 NAA15 NCOA2 NDUFA5 NETO2 NEU3 NIP7 NKIRAS1 NOC2L NOC3L NOLC1 NOP16 NOP2 NTHL1 NUB1 NUDT12 NUFIP1 NUP155 NUP160 ORMDL2 P2RX5 P3H1 P4HB PAPSS2 PAQR7 PAWR PCSK5 PDAP1 PDCD11 PERP PFDN5 PFDN6 PGAM5 PHC1 PI4K2B PIBF1 PIH1D1 PIK3AP1 PLB1 PLCL1 PLEKHG1 PLXNA2 PLXNA3 PMP22 POLG2 POLR1B POLR1D POLR3D POLR3E POMGNT1 PPDPF PPIE PPIL2 PPM1B PPM1G PPP1R1B PPP1R26 PPP2R2D PPP2R5B PPP4C PRKAG1 PRPF19 PRPF4 PRSS23 PSAP PSMC4 PSMD5 PTER PTOV1 PTPRZ1 PUS3 RAB20 RAB6A RAB9B RAC2 RALA RARS1 RBM5 RBPJ RCC1 REEP5 RER1 REXO4 RINT1 RNF10 RNF135 RNF138 RNF152 RNF41 RNF44 RNPS1 RP2 RPL22L1 RPL27 RPL28 RPL38 RPL6 RPL8 RPLP2 RPN1 RPS16 RPS18 RPS21 RPS5 RRAGB RRAGC RRP12 RRP8 RSL1D1 RUVBL2 SAMD10 SART1 SART3 SASS6 SCAMP3 SCFD2 SCNM1 SCP2 SCPEP1 SERBP1 SERTAD3 SERTM1 SF3A3 SF3B2 SFR1 SFSWAP SGCE SHB SHQ1 SIK3 SKIC2 SLC35B1 SLC35H1 SLC50A1 SLF1 SLIRP SMN1 SNAPC4 SOCS5 SOX6 SPATS2L SPCS2 SPECC1 SPTBN1 SRI SRPRA SSR2 STRN3 STT3A STT3B SUMF1 SUPT4H1 SURF1 SURF2 SURF6 SVIL SYNJ2BP TAC1 TAF1A TBC1D19 TBC1D22A TBC1D9 TCF19 TCOF1 TCTN3 TFB2M TGFBR2 THOC5 TIAM2 TM7SF2 TMED9 TMEM115 TMEM138 TMEM161B TMEM186 TMEM223 TMEM38A TMEM39A TNFAIP1 TOMM22 TOMM70 TOP3A TOR1AIP2 TPRKB TRAF7 TRMT112 TRMT2A TRPC4AP TRPM7 TSC2 TUBB2A TUFM TUSC2 TUT1 TXLNG UAP1L1 UBA2 UBAC1 UBE2I UBE2J2 UCHL5 UNC13D UQCC4 UTP14A VMA21 WASHC3 WDR3 WDR46 WDR47 WDR70 WLS WRAP73 WWC3 ZBTB6 ZDHHC4 ZNF121 ZNF221 ZNF227 ZNF229 ZNF234 ZNF284 ZNF3 ZNF324B ZNF384 ZNF45 ZNF485 ZNF496 ZNF513 ZNF526 ZNF529 ZNF550 ZNF573 ZNF576 ZNF581 ZNF598 ZNF646 ZNF75D ZNF875 ZPR1
